Source: Rummagene, which extracts columns of genes from supplementary tables. Genes are given as human symbols even where the study used another organism, and not in the table's order.

Genes (20): CTNNA2 DSCC1 GABRB2 HAL INHBB KCND3 LGSN MAP2 MDN1 NLRP3 SHOX2 SLC6A15 SLC9A7 STARD4 STXBP5L SULT1B1 TLR2 VCAN VNN1 VWC2
Column: cancers-14-00532.nxml--mRNA_Targets_miR-146a-5p_-223-3p_or_-892a
Caption: of which 46 appeared systematically in both uEV and pEV from the same patient (**Table 5**)  List of mRNA targets expressed in matched uEV and pEV from the patients. Table includes 46 mRNA targets of miR-146a-5p, -223-3p or -892a that were higher expressed (≥5-fold) in the matched primary uEV and pEV samples from at least one PCa patient (P33–P35) than in the matched EV from a control (post-prostatectomy samples of P33). The higher expression per patient and EV type vs. respective control sample is marked with XMAP2SLC9A7TLR2LGSNVWC2STARD4VCANFMNL3, FLNAALG9, GDPD1CFTR, PKD2L2, POFUT2, ST8SIA1, SYNPO2, ZNF714CADM2, MORC1, RGS5, SLCO3A1HALGABRB2SULT1B1INHBBVNN1ATG9A, RBL1, SPATA13, TSHZ3, XPR1DSCC1NLRP3SLC35F1, VWA2CTNNA2SLC6A15STXBP5LKCND3FZD1, TRDMT1, ZNF367SHOX2MDN1IL1RL2, GJC1

Paper: PMC8833493
